Source: Rummagene, which extracts columns of genes from supplementary tables. Genes are given as human symbols even where the study used another organism, and not in the table's order.

Genes (9): ISX, LBX1, LHX9, MSX1, MZF1, NKX6-2, PRRX1, PRRX2, UNCX
Column: FEB4-15-822-s001.docx-2-Name

Paper: PMC12051025
